Gene lists read by software from the paper's tables and supplementary files (Rummagene). Names were converted to human gene symbols, whatever the organism studied; row order is not kept.

Genes (2384): ARPC1A, CXCL12, COBL, RASGRP2, ATOSA, UBB, ODF2L, EEF2, MAP2K2, TPR, PAFAH1B1, DNAJC21, STAU1, ZBTB10, CTSC, SORBS3, PRDX2, FAM43A, CXCL3, ADGRL4, ELF5, RERE, APLP2, CHMP4B, HLA-DMB, PPP4R3A, INAFM1, SCGB2A2, MED10, ELOC, HIPK1, CCT5, POLR2J, ATP2A2, THRAP3, NDUFA13, ASXL1, HNRNPR, TCEAL4, MIEN1, SERTAD1, DIAPH2, CFDP1, HLA-DPA1, TFPI, SCP2, SH3BGRL3, PLCG2, ID1, NME2, ATP5MC2, BTG1, CSRNP1, ICAM2, FTH1, LMAN1, LSP1, CEBPZ, LIMA1, ESD, CUTA, ACIN1, EMP1, IER5, ZRANB2, PTPRF, STARD10, EMILIN1, PIK3IP1, SHANK3, PPA1, PSMB9, RAD23A, SH3GLB1, CCDC50, SOX9, THOC2, PDLIM1, TBX3, FYN, CSRP2, COL6A2, IK, RPL23, LAMC1, CCSER2, GUK1, OGA, DUSP2, CDC42SE2, YES1, CEMIP2, SETX, SOX17, NDUFA7, TPI1, PIK3C2A, ABI2, HMGB2, AP2S1, BRD2, VMP1, PHACTR4, C1orf122, CHMP3, LONP2, NHP2, NBEAL1, UGDH, TAMALIN, OST4, MTPN, HLA-DQA1, PELI1, CD79B, ORAI2, GUCY1B1, RPL22, HNRNPK, WAPL, PJA2, CARD8, SQSTM1, SLC25A3, RAP1B, DNAJA1, FBXO9, PLVAP, TAF15, LAMB2, DDX5, COX5B, PAWR, SPCS3, CHD6, ARID5B, FKBP4, ARL2, PLSCR1, C1orf54, TGOLN2, KLF5, VASN, NUDC, C6orf62, CCT6A, PEA15, NEDD8, ANKRD12, BBLN, PRRX1, HCFC1R1, JOSD1, WASF2, NONO, MZT2B, NDUFA2, RPL39, SELENOK, ZNF217, CNOT6L, DSP, HLA-B, TMEM14C, GTF2H5, PHIP, ADK, MRPL18, PSME2, VKORC1, FAAP20, MAP3K2, MPHOSPH8, KMT2A, RPL10A, PFN1, DUSP6, PPP1CC, CAPRIN1, CCND2, COX7C, SRSF9, ARHGAP45, RNF213, C12orf57, KTN1, CD3G, SYNGR2, IFITM2, HERPUD1, ANP32B, CFAP298, MSRB3, ITPR1, SNRPG, RPL35, RPL15, INSR, KDM5A, EHD4, COPS9, ADAMTS1, COX7A2L, ANGPT2, TC2N, IRAG1, IDI1, PURA, ATP6V1G1, CCT3, BEX3, RBX1, GATA3, STEAP4, PIP, HNRNPH1, RPS2, NUDT4, RPL36AL, MXD1, FYB1, NXF1, GRB2, CREBZF, MORF4L1, NAP1L4, IVNS1ABP, PSMB4, PDCD6, DHX36, RAB10, ZC3H15, GGT5, SNX2, PNPLA8, ANXA6, DYNC2I1, ATP5F1A, CYTH2, CD320, PDLIM3, COXFA4, ZFP36L1, PLEKHF2, NRP1, ARRDC3, NFE2L2, NPEPPS, STOM, MGST2, MXRA7, SEM1, RPL13, ZNF91, TIMP2, EWSR1, EMP2, HIPK3, PRP4K, GYPC, KDM2A, PDLIM2, DDX3X, YWHAH, ECE1, ARHGAP29, MYH9, HSP90B1, HNRNPF, ARHGDIB, PTMA, CALCRL, HCLS1, ADAM15, BLOC1S1, TCF7L2, CCND1, PHLDB1, EIF4H, AP1S2, MYL9, LAMTOR2, SSR2, SERPINB6, RAC2, ARHGAP26, ACTN4, TOB1, PTPRA, SMG1, LAMB1, TLK1, WSB1, CCDC6, PTGER4, BTK, ARHGDIA, HNRNPH3, RPS27A, RALGAPA1, POMP, ANKHD1, KRT8, PARP8, C1S, TPM4, NCOA3, DLC1, PTK2, UBL5, GIMAP7, ENY2, NCOA7, MMRN2, TMSB10, SNRNP70, METAP2, UBE2S, UBE2D2, EIF3F, RALGPS2, OPTN, ZCCHC7, MGST1, CD9, H2AJ, C18orf32, TPD52L1, COL6A1, PODXL, TRA2B, ABHD17A, EAF2, EEF1A1, RBM39, NUFIP2, P2RX5, PLAC8, NABP1, USP34, ELL2, PSMB5, SUDS3, GARRE1, NDUFB11, RSRP1, NFIA, MRPL51, MBD4, RBPMS, PSME1, ARHGAP5, S100A10, CCNL1, SGK1, TSTD1, CANX, MT1M, CHD3, SDC2, KRT10, DDX18, CALM1, HOOK3, SAT2, CLTC, RBBP4, TSPYL1, ANKRD28, SPEN, IFITM3, PAPOLA, EBF1, PPP2R2A, SELENOF, RPL8, NDUFV2, ARHGAP21, CHD2, YPEL2, SUB1, PRMT1, H2AZ1, SERPINF1, UACA, STK17A, SIRT1, SAFB2, PCNP, CSAD, TRIP12, DDX46, TNFSF10, SLFN5, DSC2, FBL, PPIG, UFC1, YTHDC1, VPREB3, PLEC, CTSS, MRPS21, RPLP2, REEP5, CRIP1, SCAF11, SNRPE, MYH11, RIF1, CTTN, RPL18A, IPO7, DRAM2, MYCBP2, MTUS1, PLS3, PLPP1, FAM241A, GADD45B, BCL7C, CLU, NOP10, DGKD, GTF2I, SLIT3, MOB1A, BACH1, BLK, GTF3A, SYTL2, RANBP2, RPS3, BCAM, RPL36A, FSTL1, INTS6, RCAN3, KMT2C, MED29, GUCY1A1, PLEKHG1, NAP1L1, SFRP1, SMAD1, GGCT, MALT1, KDELR2, LAMA4, DST, TOMM6, TM4SF1, PLIN2, FCHSD2, GPBP1, COX4I2, SLC25A6, EIF2S3, ANAPC16, BZW1, COL4A2, ASAP1, ZBTB38, ISG20, SSH2, RAD50, EHF, TIMP1, MRPL20, ATRAID, ARHGAP15, CENPX, TRAF5, RAI14, WDR74, COL5A2, IFI27L2, CIITA, H2AC25, TACSTD2, FUBP1, ATP5MC1, PSMD7, COX16, KPNA4, ACTB, HIGD2A, DDX6, TOMM5, CCDC80, GLUL, RSL1D1, PGRMC1, SWAP70, CDH1, SUN1, HLA-F, ING1, LDHA, PET100, CCT2, SRP9, HSPH1, C11orf96, IFI16, SMIM14, ACTG1, ELK3, HEBP2, ADGRF5, MAP1LC3A, NSD1, SNRPF, S100A4, PLXND1, ARF1, EIF4G1, MEF2A, GAS6, IQGAP1, BOD1L1, CEBPD, RNF10, TFAP2A, PTMS, RBMX, MIS18BP1, NDUFB9, GJA1, H2AX, ZFP36L2, MEF2C, CDC14A, WNK1, RIPOR2, MECP2, S100A11, IGFBP5, SET, COX17, ATP5MC3, TYMP, SKIL, SMARCA5, DDX21, BAZ1A, ACTA2, ISCU, ZFAND5, EGFL7, ITGAV, ADAR, ARHGEF1, PKP4, PSIP1, STX16, FNBP4, POSTN, NHERF2, MICAL3, PLK2, RBBP7, SNU13, PIKFYVE, CYB5A, SSBP1, EDF1, AUTS2, DYNLT1, SYNCRIP, MGST3, CCNL2, CCL14, LCP1, WEE1, RNH1, GNG2, SRSF10, COX7A1, CCDC102B, RACK1, RGCC, NDUFA11, HNRNPDL, RPL3, CD34, PFDN5, SNX3, RAB8B, UBE2L3, PDE1A, YTHDF2, PDE4B, PHACTR1, UBXN1, CST3, GNL3, EID1, COX6A1, BICDL2, ADAM28, OAT, COX7B, RCN1, SAA1, CAMLG, ANXA2, KDM6B, UVRAG, CXCL2, TNFAIP3, PDGFRB, PNISR, CALM2, RPL36, UBR5, EIF3E, TOP1, RNMT, POLR2I, DMXL1, REL, RSBN1, TAGAP, LHFPL6, BANK1, TRIR, CNOT2, POLR2K, MIDN, HNRNPA0, ITPR2, ENG, CHMP5, ZKSCAN1, EIF3G, NFKB1, C11orf58, TNFRSF13C, SRSF3, ANKRD44, PPP3CA, NRDC, SERINC1, RRAD, OGT, ORMDL1, IL7R, BCL11B, STAG2, EEF1D, IRF1, REXO2, APOE, COL15A1, GJC1, PBX1, LAPTM4A, HNRNPC, SNRPD1, PRCP, RBM8A, CFLAR, EFNA1, IRX5, SLTM, SAMSN1, NDUFS6, RPSA, RALGAPA2, ATP6AP2, ITM2B, RPS19, TUFM, RHOB, HECA, MGAT5, ECHDC2, CENPC, DNAJB6, TUBA1C, LYN, PCMTD1, HP1BP3, RPS7, TMEM243, ZMYM2, EMP3, ROCK2, PRPF38B, COL6A3, UPF3A, DEPP1, ADAMTS9, ZNF706, TOMM20, KPNB1, RPL10, MYADM, LGALS1, GABARAPL2, ROCK1, RPL4, YWHAQ, H2AZ2, KRT17, COL5A1, ELF3, EMB, SAV1, TCF4, JMJD1C, HSPA8, CLEC2D, ATP6V0E1, PTP4A3, LSM8, GPSM3, IER3, RIOK3, HINT1, IFI6, TLE4, CSKMT, RAB2A, SELENOM, NDUFC2, RPLP0, BCL11A, CD40, MRPL33, IL3RA, IFI44L, TGIF1, EIF5, TMEM107, AKAP12, S100A6, PNP, HYAL2, PDGFA, NME1, LPAR6, HES4, ATP6V1F, SP140, NR4A2, FLOT1, PSMB7, CFH, RPS11, OLA1, MYOF, HSPA1A, SH3BP5, ANXA1, B2M, SATB1, TRAM1, ATP5F1E, RILPL2, WDR45B, HEG1, PCDH17, TMEM156, BTF3, ABHD5, NCKAP1, VPS13C, PPP1R10, ZFC3H1, PTPN12, CREM, FSCN1, UFM1, HLA-A, UQCRQ, CRACR2B, NOP56, ATM, ADIRF, COL4A1, PPIB, PARVG, DCXR, ATF4, ACTR3, TIMM13, NOSTRIN, RNPS1, RPLP1, HLA-E, LDHB, RBM47, PDE7A, CAV2, EIF4B, APRT, TMC8, SF1, MDM4, YME1L1, SRRM1, KLF9, ERN1, SEC11A, SFPQ, H2AC11, WIPF1, PDLIM5, ZNF292, TRMT10C, SYNE2, PPP1R15A, TRA2A, CRYBG1, SLCO3A1, MGP, BSG, RGS10, POLR1D, GSTK1, DPYSL2, TAPBP, KCNE4, SPARC, FLT1, KDR, CD48, AHNAK, ATP5ME, RPL30, SBDS, DNAJC10, WTAP, PTPRC, NHERF1, NDUFA5, NENF, RPL23A, CDKN2AIP, CLK1, CTNNA1, CD164, GOLGA4, RPS4X, CDC5L, N4BP2L2, CRTAP, MYO1B, SARNP, EVL, BGN, FN1, MXRA8, RPL6, NDUFB7, JPT1, SPRY1, GSDMD, EIF3A, IRX3, ATP5F1B, LY86, CTSL, TBCA, CNN3, RGS16, TNRC6B, UQCRH, EIF4A3, PMEPA1, TMED9, CD53, LAPTM5, COL12A1, IGFBP4, BBX, RAPGEF3, GSTM3, MAGOH, ACBD3, COXFA4L2, NES, C1QBP, FKBP5, SELENOW, RPL7A, RGS5, EIF3B, PERP, RPL9, PHF14, DDX39B, MYC, CAPNS1, STX7, S100A14, PDIA3, HDGF, CYCS, HES1, GLS, UBE2I, RPS24, MBNL2, SLIRP, CD55, EVA1B, SLC2A3, RPL27, KAT6B, LMOD1, RPL7, C9orf78, NACA, RARRES2, CLDN3, HDAC7, GSTP1, CD19, CCNI, TSHZ2, PTP4A2, AKAP13, FERMT2, LMO2, RBM38, EML4, ST6GAL1, ATP1A1, SLK, CHURC1, PPIA, TNFAIP8, EPB41, TCP1, PSMB1, CYTH1, HSPA1B, RPS29, VPS28, SUMO1, CSTB, LUC7L, NFKBIZ, SAP18, NASP, ARHGEF17, ENTPD1, TDG, KDELR1, TUBA1A, MRPS26, ITGB1, CD74, TACC1, PITPNB, OCIAD1, SNF8, PPP1R12B, PABPN1, BAZ2B, TMPO, EP300, XRN2, ATN1, IKZF1, UBA2, CPE, NDUFAF8, EFNB2, NDUFA12, PTK2B, ERH, EIF1B, AKAP9, BDP1, IRF3, NFKBIA, SERF2, TCEAL9, HIGD1B, ETFB, MTHFD2, TRAF3IP3, KRT7, RSL24D1, PSMD8, UPF2, AP2B1, NFAT5, PDAP1, HERC2, SPOCK2, GHITM, ZFP36, GAPDH, SLC4A7, KLF2, AZIN1, CSNK1E, CD69, AFF4, NUCKS1, CLIP1, BAG1, SPATS2L, RPL32, PLPP2, IL4R, JAG2, CAPZB, RNF19A, HSBP1, MYLIP, ZNF428, C1R, RPS21, LEPROT, LAMA5, TECR, EEF1B2, AP2M1, HNRNPA2B1, TUBB, ROBO4, BMPR2, CNTRL, NIN, FKBP1A, PCBP1, NDUFA10, PCF11, SUMO2, ZBTB1, COL18A1, SLC25A5, PAX5, ABCC9, ARF4, ANXA5, BASP1, GABARAP, MRPL57, TXNDC17, CNOT1, HMGN2, GOLGA8A, TFF3, ATP5PD, NDUFS4, PSMD4, RAMP2, DOCK10, ZNF703, ARHGAP10, IFRD1, FCER2, TFRC, SFN, RBM3, SIVA1, NDUFA1, ROMO1, PICALM, ALG13, PSMA1, CEBPB, RPS15, GNAI3, DAB2, GPR183, BLVRB, FABP4, PRDX5, FBXO32, TES, SLC25A29, BRI3, BCL6, YWHAB, LY6E, TSC22D1, SRRM2, PDK4, CCDC59, KCTD12, CD24, ARPC2, CD72, RPL27A, PECAM1, IRS2, SVIL, SMARCC1, POU2F2, ZNF207, XAF1, ID3, MAP1LC3B, MARCKS, NDUFA6, ARGLU1, NUCB1, BRD4, HMGN1, DDT, FLNA, SPCS2, TJP1, DSTN, NUMA1, PTPN1, CDV3, FILIP1L, IKZF3, MARCHF1, CHMP2A, ITGA1, CHORDC1, SMOC2, FNBP1L, ID2, PALLD, USP15, ATF3, SUGP2, SARAF, CYSTM1, CSNK2B, GMFG, IRX2, TULP4, CITED2, ETS1, RAD23B, DLL4, LTB, COBLL1, PMP22, DYNLRB1, NDUFAB1, GSN, RRAS, GSPT1, CCT4, ZNF106, RPS28, RRBP1, NPC2, PSMB8, RAB13, GIMAP4, NDUFAF3, MS4A1, HSPG2, ENO1, H2AC6, UBE3A, AFF3, MRPL54, CD59, ABLIM1, RB1, TMBIM4, NKTR, UXT, PA2G4, HNRNPA1, NPDC1, S1PR1, RCSD1, FILIP1, SPECC1, SAMHD1, GRN, CNBP, CHMP1B, AKNA, TSPO, TAF1D, DYNC1I2, PRMT2, TMEM219, SRSF7, H4C3, RWDD1, TTC14, TMED2, SRP19, RBM5, MIF, SMIM26, CLDN7, RABEP1, CDK13, EHD2, SELENOS, CFI, NDUFS5, BHLHE40, TRIB1, BTG2, TMEM50A, TCEA1, SEC62, NFIB, ZNF644, RPS9, NME3, GNAS, FOS, GTF2A2, EMCN, MRPL41, BCLAF1, H1-10, GNAI2, TGFBI, PAK2, REX1BD, CALR, IFI30, HBEGF, FKBP8, PTTG1IP, PTBP1, MGLL, APOLD1, CMIP, SUGT1, DUSP23, YPEL5, CLDN4, CCT8, DNAJC8, ETNK1, SPDEF, PRELID1, ERG, NOLC1, LARS1, ENAH, CD52, RUNX3, RB1CC1, MRFAP1, TSC22D2, TMEM258, C2CD4B, IGFBP7, PSMD9, RPL22L1, RPL29, MAFB, RAN, ADGRE5, CRIM1, DNAJC1, CYYR1, PDLIM7, CDK5RAP3, BAMBI, GLIPR1, CTSZ, IFNGR1, VAMP5, EIF2AK2, CHN1, COPE, UBE2K, CD99, ICAM3, CSRP1, CAVIN1, LYST, ARID1B, SEL1L3, SEMA4D, PPM1G, MACROH2A1, SPTAN1, COX7A2, AIMP1, H2BC15, SRI, TGFB1I1, MFGE8, SKP1, SP100, CCDC186, CD44, TMEM131L, LARP7, SOCS2, NRARP, STRBP, TAOK3, SOD3, CAMTA1, MT1E, ERRFI1, RASL11A, PALMD, FAM133B, RPL24, KRT18, RPL35A, SEC61B, MPC2, CARHSP1, PRDM2, SCGB3A1, PTEN, MT2A, MUSTN1, EIF5B, MCF2L, RHOJ, GOLGA8B, CHD4, SREK1, TNFRSF14, CCL28, ADCY4, BIRC3, IFT57, OAZ1, RPS6, RPS20, ATRX, SNRPD2, BORCS7, MCL1, VDAC2, CRISPLD2, EIF3L, EPCAM, HNRNPD, TWIST1, SSB, TCERG1, PRPF40A, ATP5MJ, PAIP2, FTL, COX5A, PGK1, CSNK1A1, KNOP1, MTCH1, CAPZA1, DOCK8, CYBB, UBE2A, TMEM165, DYNC1H1, YY1, SLC38A1, CDKN1C, RHEB, RASGEF1B, SNX5, H1-0, TSC22D3, CIRSR, NICOL1, HEXIM1, GNB1, CCNG2, PPP1R14B, RNASET2, LEPROTL1, TNS2, DDX24, BIRC6, SYAP1, ATXN7L3B, ELOB, PGF, JAK1, ANGPTL4, RAD21, NDUFB1, UTRN, CKS2, NEDD9, PTPRB, TKT, ERBB2, NOTCH3, VDAC1, YBX3, EZR, B3GNT2, RPL14, SMCHD1, RNF145, TPD52, AGR2, STAT4, TOB2, MT1X, HLA-DRA, NDUFA3, TMEM160, PHF20, LSM3, ASAH1, RPL19, ELOVL5, SF3B2, BRK1, G3BP2, PDCD7, PGLS, METTL26, SFSWAP, ERP29, CCDC12, EDNRA, AURKAIP1, CYRIB, NAA10, RNPC3, HLA-DMA, CD3E, BAG3, CYLD, CTSH, PATJ, SELL, UGCG, PSMA3, RPS23, CAND1, H2AC20, RAMP3, ARHGEF7, PCOLCE, PNRC1, FOSL2, TCIM, P4HB, PPFIBP1, LMNA, MLPH, PER2, PDCD4, MCAM, ACTN1, RNF7, MUCL1, CCT7, FBXW7, ATP5PF, OSTC, MBTPS1, DRAP1, CMTM6, OAZ2, CYB5R3, GADD45GIP1, CCL2, THY1, ATP2B1, SOCS3, CALCOCO2, STUB1, CUL3, CWF19L2, ANAPC5, TMEM87A, CDK12, STK4, NIPBL, RTN4, MLF1, SPCS1, PCBD1, CRIP2, FDPS, MAGI1, POLD4, CD3D, IRF2BP2, LMCD1, LAMTOR4, ANKRD10, RSRC1, MAP2K3, DYNLL2, TBC1D1, RPS10, CYTIP, GNG5, TARDBP, TMEM204, EEIG1, ITGA4, PSMA6, CRABP2, NDUFS8, AZGP1, MECOM, PPP2CB, FUS, TBX2, RPL13A, COL1A2, JUND, STC1, ZNF331, AMD1, NOTCH4, RNASEH2C, MAP4K4, MRPL32, NDUFC1, EIF3J, CPEB4, RBM6, TAGLN2, TIMP3, PHB1, PCM1, DDIT3, PHF3, NRIP1, ICAM1, ARL6IP1, GTPBP4, TOR1AIP2, ZEB1, KDM5B, TUBA1B, EPN2, NGLY1, TGM2, YWHAZ, DNM1L, NAA38, RPL38, MAML2, KRT19, GPX3, ITK, PSMA4, APP, XPO1, ACKR1, AHR, MBNL1, HOOK2, SASH1, KIF5B, RPS18, ARL6IP4, WDR83OS, GOLIM4, OSBPL8, HDGFL3, ARHGAP24, SOD1, KLF10, CRYAB, MORF4L2, FNBP1, HNRNPU, LGALS3BP, ACTR2, IGFBP2, RAB1A, PPP1R15B, TIE1, TUBA4A, PDIA6, PPP1R12A, ZC3H13, BCL2A1, CIRBP, CBX3, NT5C, AKAP17A, DOCK9, PLEKHA2, ZEB2, TPM1, ATP2B4, OLFML2B, LRBA, H1-4, HNRNPA3, ADAMTS4, FAM177A1, DNAJB1, LUC7L2, UBC, ASH1L, PREX2, TIMM8B, WFDC2, OXNAD1, HSPA2, HSPD1, CHCHD7, EGR1, CCAR1, BRAF, ATP5PO, CD96, HLA-DQB1, CAVIN2, ANKRD17, IRF9, MLEC, VWA1, H1-2, SEC31A, PIK3R3, SRSF6, PLEKHO1, COX14, CSDE1, AHI1, MCTP1, SH3BGRL, PPP1R2, RBM25, MRPL14, RPL41, KMT2E, EPAS1, SMDT1, CEP350, RBM26, CLDN5, EIF3M, XRCC5, RPS19BP1, NOL7, BST2, PHLDA1, C19orf53, RUNX1, CHCHD10, CALML5, SRSF1, GEM, TRIM22, RBM33, IFITM1, NR4A1, SEC14L1, TAGLN, SMARCE1, VASP, RHOA, EIF3I, MYLK, LRP1, HNRNPUL1, MYO6, DBNDD2, SPINT1, ANKRD11, PLK3, BUD31, IRF8, RNASE1, SELENOH, TAX1BP1, RER1, PLCB1, CIB1, KANSL1, KAT6A, SERPING1, QKI, PRRC2C, GLRX5, MACF1, FOXC1, ETF1, CD47, LY9, JUNB, HSP90AB1, ATP5F1C, WWTR1, SAT1, ZFHX3, CLEC2B, SYTL3, COMT, JTB, LIME1, STMN1, SF3B1, TANK, RHOH, CMYA5, ACSL3, RAB11FIP1, AR, IP6K2, ATP1B1, ERICH1, GAPT, GABARAPL1, SLC3A2, ARPC5L, LGALS3, EEA1, OFD1, PFDN6, HUWE1, TUBB2A, HLA-DRB1, SPARCL1, TERF2IP, RPL37, TMEM255B, ARHGEF12, ILK, TPM2, YPEL3, MZT2A, BCL2, SOX18, TMEM14B, RPL26, USP16, PMAIP1, NNMT, HNRNPAB, AAK1, FXYD5, VEGFA, VPS29, NFIL3, CLIC1, PTGES3, TMSB4X, C1QTNF1, GPATCH2, IMPDH2, DUSP1, TMBIM6, IGFBP3, TRIM38, MAP3K1, THSD7A, CCDC107, HNRNPM, EGR3, H3-3A, SSR3, G3BP1, TRMT112, RBP7, CBX4, FAM50A, S100A16, COL14A1, NDUFB4, CTTNBP2NL, ACADVL, UBE2V1, HCST, ATP6V0C, SHC1, SRGN, LNPEP, POLR2L, LUZP1, ECSCR, TMA7, INPP5D, HSPA5, PLAC9, SYF2, MAP1B, GINM1, CAST, ITSN2, ST13, SERP1, PABPC4, COTL1, ISYNA1, SARS1, CD63, CD83, RBM17, MYL12A, GCC2, BPTF, LRRFIP2, PNPLA2, MARCKSL1, NOP58, ATP5IF1, CLEC14A, EIF6, FARP1, COPS2, SHROOM3, ARIH1, ARPC1B, PHACTR2, UGP2, DEK, RPL11, NR3C1, DDX42, TRAPPC5, CLTB, CITED4, CDKN1B, PPP1R14A, RPL12, H1-3, DDR2, FCMR, TPPP3, GDI2, NEXN, VGLL4, MPG, SNORC, PSAP, COX20, SSR4, KANK2, IFI27, KDM4B, NPM1, RASD1, ELF1, MDK, FXYD1, ANKRD36C, SLC38A2, PER1, FRYL, RHOC, PLXDC1, UBA52, STAT3, PEBP1, PSMA2, COPS6, TMOD3, MTDH, FAM167B, VPS37B, PPM1K, HSP90AA1, NDRG2, DNAJB4, CCNH, CAVIN3, MYO1C, PEAK1, EVI2B, LAP3, NRP2, WDR43, TUT4, HSPE1, TAF7, SOS1, IER2, CREBRF, VPS36, TUBB4B, NCOR1, EIF1, TAF10, CD46, FAM204A, TMCO1, NSD3, TNFRSF12A, SOX4, CAP1, TRIP11, LPP, RBMS1, TXN, KLF4, KLF6, CHMP2B, ZNF326, ABCF1, UQCRB, ZBTB7A, ANKRD37, VAMP2, SLC25A37, EIF4A1, NDUFB8, CLTA, LRRFIP1, NCF1, CD151, MRPS24, CLIC4, GABRP, EIF4A2, JAG1, RGS3, MSN, SDF4, DENND4A, PCSK7, HSPA9, ARF6, CRYBG3, ECH1, NEDD4L, TXNIP, PTPRM, GSTO1, SNX6, TMF1, PAXBP1, LUC7L3, FAM107B, DDX27, CDC42EP3, HIF1A, ATP5F1D, SP110, JUN, IL6ST, REV3L, SLA, FRZB, MAFF, APEX1, EIF2S2, PHLDB2, YWHAG, CWC25, YWHAE, SULF2, SNX29, AFDN, CTSD, UBALD2, SERPINH1, HSPB1, ANKRD30A, ILF2, PHLDA2, SRSF2, UQCR10, NGRN, ANKLE2, RANBP1, PCBP2, ZNF638, LSM7, SNRPD3, TINAGL1, CALD1, THBD, FABP5, FCRL1, DYNC1LI2, PARP14, CD81, CCR7, ARL6IP5, ATP6V0B, TTC3, CDC42, PSMC5, ILF3, HLA-DPB1, RPS8, SNCG, LIMD2, RPL5, COX4I1, GJA4, DYNLL1, THBS1, NFKBID, PRDX4, IL2RG, CNPY2, CD22, SETD2, NFIC, U2SURP, TPT1, UBXN4, NFKB2, KPNA2, PRKAR1A, TENT5A, BANF1, CTNNB1, SERBP1, CDKN1A, RDX, CDH5, SMARCA2, SOCS1, PRDX6, VAMP8, ATP5MG, FNDC3B, PRDX1, NDUFB2, SYNE1, RHOV, EIF3K, ESAM, ARL4A, ITGA5, TRAF4, SP140L, SPTBN1, CHD1, EEF1G, CXCR4, HLA-C, MRPL52, BRWD1, CELF2, ACAP1, WAC, ZNF385D, FOSB, ZC3HAV1, ZBTB20, LIMS1, PHPT1, RSBN1L, LAMTOR1, HLA-DQA2, PRR13, IL32, CALM3, CAV1, DDIT4, LDLR, UBE2D3, MBP, ASPH, SNRPB, DHX15, TCF25, ITGA7, PSMD12, ADD1, MYDGF, CCDC47, PIK3C2G, ODC1, EIF5A, RTF1, RGS1, AREG, PARP15, PSMA7, GOLGB1, RPS17, VCP, LIMS2, RPS13, PKM, MED13L, LRPAP1, SPG7, MKNK2, MPRIP, RHOQ, SMIM22, MYL12B, SPINT2, CD37, RPL34, TXNL1, HMGB1, RPL17, ACAP2, PIM3, TLN1, RPS27, ZNF593, KIAA0040, LIFR, CDC42SE1, TLE1, RPS27L, ZNF503, GRB10, DCN, USP12, TMEM123, DBI, KRT15, PNN, ARL4C, CLEC11A, RPL28, TRIM28, TRPS1, SMC5, MAGED2, CCDC85B, CD7, PSMB3, NOP53, ADI1, SDCBP, AEBP1, DAZAP2, BNIP3L, EPC1, H3-3B, DDAH2, CD93, CTBP2, NAMPT, TSPYL2, KRTCAP2, MAP3K11, SENP6, H2BC8, ENSA, RBM4, ITGA6, GNB2, ATG12, SCAND1, RPS16, A2M, TNS1, ID4, MCRIP1, UPP1, SETD5, CAPZA2, ANAPC11, CD79A, ATP1B3, RAB5A, NEU1, RAB11A, KHDRBS1, OGFRL1, MAST4, FASN, SERPINA3, TMEM59, UQCR11, PDGFB, RPL21, CHD7, STK17B, TALDO1, IDS, EIF3H, UBE2H, PIK3R1, SERPINB9, FXR1, PPDPF, SKAP2, ITPKC, FLNB, EIF3D, BCAP31, SH3YL1, DAPP1, MAT2A, NUCLEOLIN, RBBP6, POLR2A, FIS1, NDUFS7, COX6C, PSMB6, MAP3K20, TFF1, PKN2, FXYD3, JMY, COX6B1, WASHC4, SYPL1, ABL2, RPS3A, PPP1CB, ALKBH7, RNASEK, CCDC144A, MEAF6, SNRPB2, HDLBP, SHOC2, NSRP1, GNG10, DAD1, DUT, GGA2, NDRG1, CTNND1, TM9SF3, RALBP1, PSMC6, CD2, RND3, TGFBR2, VAPA, LMO4, NR2F2, RPS5, MGMT, RPS14, USP53, CWC15, SMAP2, RABAC1, RPL37A, RSRC2, PRKCB, HTRA1, VIM, CSPP1, PLEKHA4, SDC4, MAP4, TTN, HNRNPL, TUT7, EIF4G2, MARCHF7, FNIP1, DDX17, NUPR1, USP8, ZNHIT1, CCDC14, PUM3, RPS15A, LAMTOR5, LBH, COL3A1, PPP2CA, GTF2B, CTSB, VCL, CDC37, SEPHS2, SON, XBP1, AHSA1, NSA2, SEC61G, RSF1, RGS2, CHCHD2, DCTN3, TGFB1, RPL31, COL1A1, PRKG1, ETS2, MRPS34, SF3B5, TMED10, USP36, OSER1, CFL1, SF3B6, FAT1, PHB2, EPB41L2, NDUFB6, SLC25A36, CALU, CD2AP, GLG1, HBP1, ATOX1, ATP5MK, VWF, HVCN1, NECTIN2, RAC1, AQP1, SMS, PPP2R5C, NDUFB10, RORA, COX8A, SLC12A2, CHD9, DPP7, NDFIP1, POLR2F, TIPARP, HMGN3, SELENOP, SRSF4, CDC42BPB, RTRAF, TRIM44, PSMC3, RAB7A, GADD45A, PARK7, CORO1A, PABPC1, MYL6, RPS25, UBE2B, SRP14, MXD4, LDB2, TCF7, PDCD5, ARPC5, TPM3, PNRC2, HADHA, TBCB, ELF2, SPAG9, ATF7IP, RPS12, PFDN2, COMMD6, PALM2AKAP2, FCGRT, PKIG, ZFYVE16, ARLN, SRSF5, TMEM259, FOXP1, PUM1, S100A13, MGAT4A, KIAA1217, ATP5MF, TOMM7, RAPGEF5, JAM2, NFE2L1, EIF1AX, FAU, ARPC3, SRSF11, GNG11, CYBA, DOCK2, RPL18, DNAJC15, SYNPO2, EPS8, GPS2, RAB21, CAMK2N1, IER5L, GPX4, PILRB, ISG15, GGNBP2, JUP, GADD45G, RPS26, NDUFB3, BCAS2, ARID4B, YBX1
Column: ADVS-10-2205395-s006.xlsx-maker_gene-Unnamed_7
Caption: COL1A2, DCN, and endothelial cells (PCAM1, VWF) (Figure 1D and Figure S1C and Data **S2**)  Supplemental Dataset 2  Click here for additional data file

Genes (22): F11R, MPZL1, ALCAM, HLA-E, CDH1, PTPRC, CLEC2B, CD69, TIGIT, APP, SEMA4D, ADGRE5, NECTIN2, CD22, CD99, MIF, MDK, CLEC2D, TNF, THBS1, CD6, NAMPT
Column: ADVS-10-2205395-s003.xlsx-communication-Unnamed_2
Caption: these pathways are essential for the immune response against tumors (Figure 3F and Data **S4**)  Supplemental Dataset 4  Click here for additional data file

Genes (20): KLRK1, TNFRSF1B, CD47, CDH1, CD22, NECTIN2, SDC4, CD6, MPZL1, ALCAM, TIGIT, KLRB1, F11R, NUCLEOLIN, CD55, PTPRC, CD74, INSR, CD99, CD72
Column: ADVS-10-2205395-s003.xlsx-communication-Unnamed_3
Caption: these pathways are essential for the immune response against tumors (Figure 3F and Data **S4**)  Supplemental Dataset 4  Click here for additional data file

Genes (16): APP, F11R, CD22, THBS1, MPZ, ADGRE5, TIGIT, SEMA3F, TNF, CHDH, MIF, PTPRC, CD99, CD6, NAMPT, ALCAM
Column: ADVS-10-2205395-s003.xlsx-communication-Unnamed_6
Caption: these pathways are essential for the immune response against tumors (Figure 3F and Data **S4**)  Supplemental Dataset 4  Click here for additional data file

Paper: PMC9951304 (part 2 of 3)
